Paper: PMC11967142
Gene lists read by software from the paper's tables and supplementary files (Rummagene). Names were converted to human gene symbols, whatever the organism studied; row order is not kept.

Column: 13148_2025_Article_1859.nxml-Table_2-Gene
Genes (13): SUCLG2, HBEGF, LGALS3BP, PTX4, HSPB6, OCA2, TTPAL, PLCH1, TOX2, LARP4B, SLC2A9, TNFAIP8, IFI44L

Column: 13148_2025_1859_MOESM2_ESM.xlsx-TableS4-Unnamed_7
Genes (122): ZFPM2, MTARC1, OLFM4, LYPLA2, MAP1A, NEK8, CLCN6, SELPLG, TAFA2, H2BC11, ZNF217, LDHB, EEPD1, CDH8, PLIN2, RAB20, ZBTB38, CAPN5, CLMP, ETV6, CCDC88B, ALPK3, LRIG1, VASP, ODAD2, CD6, REG1B, LARP4B, HAPLN1, CD93, APBB1IP, HBEGF, TIGIT, ZSCAN12, PRAG1, KCTD10, MANSC1, SH3PXD2B, FGFBP2, BCL2, NR2E1, PNOC, RAVER2, ZBTB34, DNAH9, TBL1XR1, PPM1H, GARRE1, GPRIN3, DPP6, RCOR1, SUB1, MAN1C1, TOPAZ1, LOXL2, SRPK2, TNFAIP8, KIF21B, PLXDC1, PRORP, TMTC2, MTHFR, PTGER4, PNRC1, MYRIP, PTX4, NKAIN2, MTHFD1L, VGLL3, KIF21A, LPCAT1, GAK, MAP1LC3B2, ADAM19, MRTFA, TLL2, SLC20A1, RBM47, MGAT5, SCAF8, BIK, SLC35D1, CLRN3, SUCLG2, KCNH8, SKIDA1, CHD9, RALGDS, VSTM2A, CACUL1, PDZK1IP1, TPST1, DOCK1, FOXK1, DYNAP, MYPN, DRC11, RASA3, CLDN16, TNFSF10, SLC4A1, DAB1, LGALS3BP, WNT5B, PARP1, GOLIM4, ARHGEF26, EGLN1, PLCH1, RAD51AP2, ABHD18, CDHR2, TTC7B, SLC6A7, FAM50B, LAPTM4A, STK32B, PRKCA, MYO1E, IFI44L, NAV2, LRP1B

Column: 13148_2025_1859_MOESM2_ESM.xlsx-TableS7-Unnamed_7
Genes (317): DENND3, OSM, AKAP1, ATOH8, SECISBP2L, NUP205, PGS1, SAMD12, ZNF474, PRKAR2A, ZNF48, CPSF6, DGKZ, ECE1, ADORA2A, TNS1, FAM107B, CPNE2, VPS52, KIF7, PLBD1, SRRM2, SMYD5, SEC14L3, LRP11, DPEP2, DKK4, METTL8, TANGO6, MEDAG, TMEM53, GNAI2, FADS2, POLR3GL, KRT7, DENND2D, LFNG, SEC16A, SLC9A1, SLC7A5, OXER1, TBCD, PIGL, PDK4, SLC6A9, ITGB8, SLC12A9, TRIM71, GAPDH, CPNE6, LRP5, EFCC1, SYNGAP1, EPS15, XYLT1, KANK2, C5orf46, CDO1, FOXN3, ABHD8, AKAP6, PIP5K1C, MYC, ANP32B, PIEZO1, POR, CDIP1, CDH23, PLD4, NLRC5, CORO2B, CAMKMT, CUEDC1, KCNT2, SH2B2, ARSG, FAM117A, DAAM2, SLC51A, TACC1, KIAA0319L, FCRLA, VPS25, TNIP1, BCL9L, TRIM8, SLC41A1, LONRF1, PNPO, BCL2L10, IFITM1, TRAF3IP3, ITGB2, CCN1, CORO1A, SORL1, VTI1A, KLF13, SACS, APOB, TRIO, STARD4, KCNJ5, NHERF1, MAN2A2, IMPA2, FOXJ3, CALHM1, B2M, KAT6B, ABCC8, NFKBIE, FAT3, PLXNA2, CDK15, RNF217, SBF1, PFKFB3, SERINC5, DCHS1, SLC43A1, TRA2B, ACOX2, TAP1, FSD2, TRPM5, B3GALT4, CEBPE, ANXA4, MMP9, DEDD2, PCOLCE2, IGFBP6, GNG7, FDFT1, ABTB2, INPP5A, CAMP, IQSEC1, MIS18BP1, BCL2L15, SCD, CACNA2D3, P4HB, MUS81, MAMDC2, CAB39L, SQLE, NRROS, RNF144A, SEC31B, EAF2, CCDC57, TRAF1, PHGDH, HDC, KSR1, PTPRCAP, HEXIM1, CCDC88C, ZNF512, FAM193A, HIRIP3, ZNFX1, ABCA3, BAHCC1, ACTB, EDN2, ETS1, EMC1, ANKRD6, INHBE, WIZ, ZNRF1, PFKFB4, LVRN, USP22, SLC25A10, ZKSCAN1, RBM26, COX4I1, RUNX3, STIMATE, NOD2, ADCY7, CAP2, RCSD1, PPP1R10, UFM1, SUGCT, CHRNG, DDIT4, AP1S1, BHLHE40, NFE2L3, RNF145, MYO5C, PLSCR1, GAS7, RIN3, SLC25A20, LCN6, B3GNT7, RAI1, BTG2, EDEM1, THSD7B, TGFB1, TAF1B, AKAP10, RAB11FIP4, SNTG1, IKBKB, TXNIP, PIK3R5, TRIB1, ZNF608, EFCAB11, NPFFR1, HS3ST5, SDK1, GALNT2, PPP2R5A, TUBB, TK2, SREBF2, APOBR, SMPD3, TMEM132D, CHST11, PCED1B, RTN4RL1, DQX1, BMPR1A, TRERF1, HDAC4, UTRN, XXYLT1, MCM2, SAMM50, TMEM45B, FLT1, ROPN1L, STC2, ZSCAN5B, PIGR, CELSR2, IRS2, ANKRD28, TBKBP1, LIAT1, PITPNM2, SRF, CYRIA, DDOST, ZNRF2, IKZF1, DENND4B, RUBCN, DGKI, TBC1D1, SPIDR, ATL3, ANKIB1, CREB3L3, RARA, LDLR, CCR7, TTLL11, MLLT1, SCHIP1, ZCCHC14, S100A2, ANKRD39, KALRN, UNC5D, CAVIN1, STK40, PLCG2, FLOT1, TPRG1, CLEC3B, VMP1, SKI, CEP135, ENTPD7, TSPAN2, CHMP4C, RFTN1, MNDA, SFT2D3, PPFIBP2, SERINC2, SLC38A12, DHCR24, SESN2, JARID2, TECPR1, SERPINE3, TRAPPC3, SOCS3, PRTFDC1, NMNAT3, ATG4D, VAC14, OLFML1, BCL3, RIN2, TEX30, FNDC11, ANKRD33B, ABCA1, ANKS3, ANGPT4, WRAP73, MOB3B, SLC7A11

Column: 13148_2025_1859_MOESM2_ESM.xlsx-TableS8-Unnamed_7; 13148_2025_1859_MOESM2_ESM.xlsx-TableS9-Unnamed_7
Genes (307): PGS1, XXYLT1, ITGB2, GNG7, NFKBIE, LVRN, ENTPD7, SH2B2, TRA2B, JARID2, PIK3R5, MUS81, TRPM5, ABCA1, TNS1, SBF1, IKZF1, SCD, MAMDC2, ANGPT4, ABTB2, TRAF1, PLD4, DENND2D, EFCC1, C5orf46, RUNX3, TGFB1, RCSD1, ATG4D, WIZ, UFM1, RAI1, IMPA2, RUBCN, PLBD1, LCN6, SUGCT, BTG2, VTI1A, TRIM8, STARD4, MLLT1, CUEDC1, ITGB8, MAN2A2, DGKZ, FSD2, SLC51A, PLSCR1, BAHCC1, ADORA2A, LDLR, AKAP1, PPP1R10, CAMKMT, DHCR24, MYO5C, CHST11, SLC41A1, PFKFB4, CCR7, FAT3, SEC16A, BCL2L15, MCM2, CYRIA, ANKRD39, BCL9L, HEXIM1, TPRG1, SERINC5, KRT7, TECPR1, FOXN3, PDK4, METTL8, DDOST, CEBPE, ZCCHC14, VAC14, GNAI2, PPP2R5A, SECISBP2L, BCL2L10, SLC7A5, DEDD2, SRF, LONRF1, EDN2, CPNE6, DGKI, VPS52, SMPD3, ANP32B, B3GNT7, AKAP6, SLC38A12, TNIP1, EPS15, XYLT1, PCOLCE2, SMYD5, SOCS3, PFKFB3, FLT1, SLC7A11, ZNF474, RNF217, CAVIN1, NFE2L3, IQSEC1, CDK15, RARA, SRRM2, STIMATE, FOXJ3, KIAA0319L, CPSF6, SKI, CLEC3B, TBCD, NPFFR1, ZSCAN5B, HDC, CAB39L, OLFML1, SQLE, DKK4, B2M, SAMM50, IFITM1, VMP1, HIRIP3, ANKS3, NRROS, SERPINE3, SLC6A9, PLXNA2, GAS7, IRS2, CEP135, ANKIB1, KCNJ5, PIP5K1C, TMEM45B, TXNIP, FNDC11, CCDC57, BHLHE40, PPFIBP2, CAP2, ABCA3, PIGL, PCED1B, LIAT1, ABHD8, KIF7, TAP1, EAF2, CALHM1, INPP5A, FCRLA, ZNF512, ETS1, GALNT2, MMP9, ANKRD6, SREBF2, PITPNM2, TEX30, RIN3, PLCG2, CDIP1, ADCY7, KSR1, NOD2, KAT6B, KLF13, HS3ST5, TBC1D1, RNF145, FADS2, SEC14L3, ATOH8, SAMD12, CHRNG, RAB11FIP4, ZNRF2, NLRC5, DENND3, PRKAR2A, ATL3, TACC1, SPIDR, ABCC8, APOB, LRP11, HDAC4, NUP205, ZNFX1, S100A2, DPEP2, SLC43A1, FAM107B, GAPDH, P4HB, ROPN1L, TTLL11, UNC5D, THSD7B, DCHS1, PHGDH, RIN2, SDK1, TRIO, INHBE, SYNGAP1, B3GALT4, DQX1, IKBKB, PNPO, CDH23, POLR3GL, LRP5, EFCAB11, AKAP10, TRERF1, CCN1, RTN4RL1, CACNA2D3, PIEZO1, OXER1, CHMP4C, ACOX2, EDEM1, TK2, ANKRD33B, SORL1, DAAM2, VPS25, SERINC2, STC2, TRAF3IP3, TMEM132D, RFTN1, DENND4B, ANKRD28, TAF1B, ZNF608, MEDAG, IGFBP6, NHERF1, KCNT2, RBM26, FLOT1, TANGO6, FAM193A, MYC, CDO1, APOBR, FAM117A, SLC25A20, SLC9A1, TRAPPC3, TRIM71, COX4I1, ANXA4, OSM, EMC1, SLC12A9, SFT2D3, ZKSCAN1, AP1S1, PRTFDC1, SACS, CORO1A, CELSR2, STK40, WRAP73, KALRN, CAMP, TUBB, BCL3, DDIT4, TMEM53, SESN2, MIS18BP1, MOB3B, SEC31B, TRIB1, CCDC88C, ZNRF1, ZNF48, USP22, SLC25A10, TSPAN2, RNF144A, MNDA, PTPRCAP, CORO2B, NMNAT3, PIGR, ACTB, POR, ARSG, CPNE2

Column: 13148_2025_1859_MOESM2_ESM.xlsx-TableS10-Unnamed_7
Genes (306): ANKRD28, CAMP, OLFML1, ADORA2A, SLC51A, B3GNT7, SERPINE3, CCR7, RAB11FIP4, KLF13, CORO2B, ADCY7, CUEDC1, CELSR2, NFE2L3, RAI1, ITGB2, DAAM2, HS3ST5, UNC5D, ZNFX1, SYNGAP1, SESN2, TSPAN2, KCNJ5, MIS18BP1, PTPRCAP, ACTB, ZNRF1, SAMD12, SKI, CAP2, PFKFB4, RFTN1, TECPR1, RIN3, FLT1, KIF7, CAB39L, TNS1, MAN2A2, ZNF608, EDEM1, FLOT1, ABHD8, ATG4D, PLSCR1, DKK4, P4HB, PLD4, NOD2, MYC, ENTPD7, NFKBIE, C5orf46, RIN2, FSD2, DHCR24, PLCG2, LRP5, CAMKMT, PPP1R10, WIZ, LVRN, VAC14, ABCA3, KSR1, STARD4, LDLR, VPS52, MNDA, TRAPPC3, KALRN, RNF217, TPRG1, PNPO, EFCC1, POR, TGFB1, AKAP10, ANGPT4, GNG7, SRF, IKBKB, PRTFDC1, ATOH8, TACC1, SLC7A5, SLC7A11, JARID2, AKAP6, METTL8, HDC, IFITM1, EMC1, LONRF1, BTG2, PHGDH, ANKRD6, PLBD1, TRAF1, BCL2L15, VPS25, S100A2, KRT7, MEDAG, ETS1, SMYD5, KIAA0319L, CACNA2D3, GAS7, DENND3, ANKIB1, AP1S1, RARA, ZNF474, SBF1, SDK1, BHLHE40, TNIP1, DGKI, ZNRF2, DQX1, ANP32B, PDK4, SOCS3, LIAT1, TANGO6, ARSG, KAT6B, SLC25A10, DDIT4, RUBCN, TTLL11, CPNE6, CCDC88C, MMP9, FNDC11, PIP5K1C, CCDC57, SPIDR, ITGB8, CPSF6, ANKS3, CHST11, TBCD, HIRIP3, SERINC5, ABCA1, ANKRD33B, TMEM132D, ZNF512, CHMP4C, SLC38A12, AKAP1, TRIM71, EDN2, ZCCHC14, XXYLT1, TRIB1, CEBPE, GAPDH, OSM, TAP1, SLC43A1, MUS81, SH2B2, ABCC8, ATL3, SECISBP2L, FOXJ3, COX4I1, TUBB, ANKRD39, BAHCC1, MYO5C, SREBF2, LRP11, PPP2R5A, CLEC3B, SCD, TRPM5, TBC1D1, WRAP73, ABTB2, SEC31B, SLC9A1, SFT2D3, SQLE, ZNF48, CORO1A, FAM193A, STC2, EAF2, PCOLCE2, DEDD2, VMP1, CALHM1, POLR3GL, TRAF3IP3, LCN6, CDH23, NUP205, SLC41A1, RBM26, ZSCAN5B, RNF144A, FOXN3, SERINC2, ANXA4, MLLT1, IRS2, APOB, IKZF1, ROPN1L, TAF1B, DENND2D, HEXIM1, TXNIP, CEP135, TK2, DENND4B, PFKFB3, CDK15, SORL1, TRIM8, DDOST, PIK3R5, INHBE, PITPNM2, DGKZ, RTN4RL1, CDO1, MOB3B, VTI1A, BCL2L10, FAT3, GNAI2, STIMATE, NLRC5, ACOX2, PCED1B, IQSEC1, MCM2, NRROS, SUGCT, CYRIA, KCNT2, SMPD3, INPP5A, PIGL, ZKSCAN1, BCL3, SACS, NMNAT3, PIGR, EFCAB11, B3GALT4, PRKAR2A, IMPA2, HDAC4, FAM117A, CDIP1, TEX30, NHERF1, BCL9L, SEC14L3, TMEM45B, CPNE2, TRERF1, CCN1, GALNT2, SRRM2, CHRNG, SLC25A20, MAMDC2, DPEP2, TMEM53, B2M, APOBR, SEC16A, PIEZO1, SAMM50, IGFBP6, CAVIN1, PGS1, DCHS1, RNF145, STK40, EPS15, PPFIBP2, FCRLA, UFM1, NPFFR1, TRIO, PLXNA2, USP22, OXER1, SLC12A9, FADS2, SLC6A9, TRA2B, RCSD1, THSD7B, FAM107B, XYLT1

Column: 13148_2025_1859_MOESM2_ESM.xlsx-TableS12-Table_S12_Reported_associations_of_genes_mapped_by_newly_identified_CpG_sites_with_cardiometabolic_traits_and_diseases
Genes (12): SUCLG2, HBEGF, LARP4B, SLC2A9, TNFAIP8, HSPB6, PTX4, LGALS3BP, TOX2, TTPAL, IFI44L, PLCH1
